Paper: PMC4235428
Gene lists read by software from the paper's tables and supplementary files (Rummagene). Names were converted to human gene symbols, whatever the organism studied; row order is not kept.

Column: fgene-05-00401.nxml--Gene
Caption: the probability of the observed distribution with beta > 0.8 FDR-q < 0.05 (Table **3**)  Novel PheWAS findings in CCHMC/BCH pediatric cohortsGCKRJAZF1IL5-IL13NDFIP1PLCL1near RGS1NRXN3
Genes (5): GCKR, JAZF1, NDFIP1, NRXN3, PLCL1
